Source: Rummagene, which extracts columns of genes from supplementary tables. Genes are given as human symbols even where the study used another organism, and not in the table's order.

Genes (7): SFRP2, ITIH5, WIF1, RASSF1, DKK3, SFRP5, SFRP1
Column: bcr3375.nxml--Unnamed_0
Caption: revealed moderate methylation frequencies in all candidate markers with the exception of DKK3 (Table **4**)  Additional specificity testing of aberrantly methylated genes in colon cancer in the test and validation setsGeneDKK3ITIH5WIF1SFRP1SFRP2SFRP5RASSF1ADKK3/ITIH5aThree-gene panela

Paper: PMC3672828
